Paper: PMC9181953
Source: Rummagene, which extracts columns of genes from supplementary tables. Genes are given as human symbols even where the study used another organism, and not in the table's order.

Column: materials-15-03900.nxml--Material
Caption: of PVA was fixed at 1.0% by volume. The mix proportions are shown in **Table 4**  Mix ratio of high-volume fly ash mortarWaterF0F1F2F3F4F5F6F7F8F9
Genes (7): ATP5PF, F2, F3, F5, F7, F8, F9
